Paper: PMC12412308
Gene lists read by software from the paper's tables and supplementary files (Rummagene). Names were converted to human gene symbols, whatever the organism studied; row order is not kept.

Column: fgene-16-1634202.nxml-TABLE_1-Gen
Genes (10): CCL2, HMGB1, HPRT1, MDK, PKM, PTN, RPL30, TLR3, TLR4, TLR7
